Paper: PMC11077043
Gene lists read by software from the paper's tables and supplementary files (Rummagene). Names were converted to human gene symbols, whatever the organism studied; row order is not kept.

Column: main.nxml-Table_2-Nearest_gene
Genes (6): DENND1B HLA-C IL12RB2 PTPN11 RAVER1 TYK2

Column: mmc1.docx-8-Supplementary_Table_S9_Summary_of_shared_functinal_genes_by_the_SMR; mmc1.docx-8-Supplementary_Table_S9_Summary_of_shared_functinal_genes_by_the_SMR_2; mmc4.pdf-56-ProbeID; mmc4.pdf-56-Gene
Genes (8): ERBB2 GPR25 GSDMB IRF5 MMEL1 NDFIP1 ORMDL3 TTC34
